Gene lists read by software from the paper's tables and supplementary files (Rummagene). Names were converted to human gene symbols, whatever the organism studied; row order is not kept.

Genes (9): ALK, BRAF, EGFR, ERBB2, KEAP1, MET, NFE2L2, RET, ROS1
Column: cancers-10-00248.nxml--Gene
Caption: of these mutations are clinically relevant and have been already translated into clinical applications (**Table 3**)  Druggable mutations mainly observed in lung adenocarcinomas (LUAD)EGFRALKROS1RETBRAFHER2METLKB1/STK11KEAP1NFE2L2

Paper: PMC6116004
